Source: Rummagene, which extracts columns of genes from supplementary tables. Genes are given as human symbols even where the study used another organism, and not in the table's order.

Genes (27): ANXA1 B4GALT3 BCL2L12 CTSH DUS2 ERAP1 FADS1 FAM167A GGT1 GSDMB INKA1 LDAH NAAA NBPF3 NCAPG ORMDL3 PDLIM5 PPM1G QSOX2 RBM17 SDHAF4 TMEM50A TNFRSF11A UBE2L3 UBOX5 ZFAT ZNF544
Column: pgen.1002639.s018.pdf-21-Unnamed_1
Caption: dependence, Crohn's disease, Coronary Heart Disease, HDL cholesterol, Prostate Cancer, Trigylcerides, and many others (**Table S7**)  Overlap of the most significant cis -eQTL SNP per gene per population (‘REDUCED’ permutation threshold 0.01) with GWAS SNPs from NHGRI GWAS Catalog (Accessed 8/4/2011).(PDF)  Click here for additional data file

Genes (11): ADAM19 ANXA1 C12orf43 CALCRL ERAP1 FAM167A FGGY LIPA PTGER4 TRMO TUFM
Column: pgen.1002639.s018.pdf-22-Unnamed_1

Paper: PMC3330104
